Paper: PMC7948645
Source: Rummagene, which extracts columns of genes from supplementary tables. Genes are given as human symbols even where the study used another organism, and not in the table's order.

Column: main.nxml--Gene
Caption: of mRNA for tested genes. The sequences of the primer sets are listed in **Table 1**  The primer sequences used for RT-qPCRβ-ActinPKRRIG-IMDA5IFNβISG15B2 RNAIFNAR1IFNAR2JAK1TyK2STAT1STAT2p16p19p21Cyclin E1Cyclin A2Cyclin B1
Genes (11): STAT2, STAT1, RIGI, JAK1, IFIH1, ISG15, IFNAR2, CDKN2D, TCEAL1, IFNAR1, EIF2AK2
